Paper: PMC6250609
Source: Rummagene, which extracts columns of genes from supplementary tables. Genes are given as human symbols even where the study used another organism, and not in the table's order.

Column: 13568_2018_717_MOESM1_ESM.docx-0-No; 13568_2018_717_MOESM1_ESM.docx-2-No
Caption: Twenty standard S. aureus strains, including USA300 and USA400, were also included (Additional file **1**)  Additional file 1: Table S1. Standard S. aureus strains. Table S2. Plasmids and primers used in this study. Table S3. Determination of PSMs in standard S. aureus strains
Genes (11): C6, C7, BBS9, C2, C4A, C3, C12orf57, C9, SUPT20H, PLAC8, C5
